Source: Rummagene, which extracts columns of genes from supplementary tables. Genes are given as human symbols even where the study used another organism, and not in the table's order.

Genes (10): ACE, ACHE, CNR2, ERBB2, GRIN2B, LRRK2, MAOA, MAPK8, MET, TPP2
Column: fimmu-14-992765.nxml--Target
Caption: negative compounds, respectively, and their target genes were shown together ( Figure 8 and **Table 3**)  Information of Top 8 prospective drugs with significant scores for the treatmentESR1, EPHX2, ESR2, GPER1HDAC1, HDAC10, HDAC11, HDAC2, HDAC3, HDAC4, HDAC5, HDAC6, HDAC7, HDAC8, HDAC9, MDM2ACHEACECDK1, CDK5, GSK3BMETHTR2A, HTR2B, HTR2CGRIN2BDDR1, EPHA2, EPHA4, EPHA7, EPHB2, EPHB4, EPHB6ERBB2CNR2MAOAFLT3, KIT, PDGFRA, PDGFRB, CSF1R, PDGFDLRRK2SIRT1, AKT1, GSK3B, LCK, LRRK2, MAPK1, MAPK11, MAPK12, MAPK14, MAPK8, PRKCA, ROCK1, RPS6KB1, SIRT2MAPK8TPP2

Paper: PMC9909740
